Paper: PMC8184948
Source: Rummagene, which extracts columns of genes from supplementary tables. Genes are given as human symbols even where the study used another organism, and not in the table's order.

Column: 41467_2021_23808_MOESM4_ESM.xlsx-Figure_7h-i-Unnamed_1
Genes (6): ACADVL SLC2A1 ALDOA ACSL1 CPT1A HK2
